Paper: PMC12105886
Gene lists read by software from the paper's tables and supplementary files (Rummagene). Names were converted to human gene symbols, whatever the organism studied; row order is not kept.

Column: GR2025-2237539.nxml-Table_1-Characteristics
Genes (10): ACADM, CYP4A11, BPHL, ACAA1, GPD1, HAO2, ECHS1, LGALS1, ECI2, ACOT2
